Gene lists read by software from the paper's tables and supplementary files (Rummagene). Names were converted to human gene symbols, whatever the organism studied; row order is not kept.

Genes (1529): A1CF, AAR2, AARS1, AARS2, AARSD1, ABCE1, ABCF1, ABT1, ACIN1, ACO1, ADAD1, ADAD2, ADAR, ADARB1, ADARB2, ADAT1, ADAT2, ADAT3, AEN, AFF1, AFF2, AFF3, AFF4, AGFG1, AGO1, AGO2, AGO3, AGO4, AIMP1, AIMP2, AKAP1, AKAP17A, AKAP8, AKAP8L, ALKBH1, ALKBH5, ALKBH8, ALYREF, ANG, ANGEL1, ANGEL2, ANKHD1, ANKRD17, APEX1, API5, APOBEC1, APOBEC2, APOBEC3F, APOBEC3G, APOBEC3H, APOBEC4, APTX, AQR, ARHGEF28, ARL6IP4, ASCC1, ASH1L, ATXN1, ATXN1L, ATXN2, ATXN2L, AUH, AZGP1, BARD1, BAZ2A, BAZ2B, BCDIN3D, BCLAF1, BCLAF3, BICC1, BMS1, BOLL, BOP1, BRCA1, BRIX1, BUD13, BYSL, BZW1, BZW2, C11orf68, C1D, C1QBP, C2orf15, CACTIN, CALR, CALR3, CANX, CAPRIN1, CAPRIN2, CARHSP1, CARS1, CARS2, CASC3, CAVIN1, CCAR1, CCAR2, CCDC59, CCDC86, CCNT1, CCNT2, CD2BP2, CDC40, CDC5L, CDK5RAP1, CDK9, CEBPZ, CELF1, CELF2, CELF3, CELF4, CELF5, CELF6, CHERP, CHTOP, CIRBP, CLASRP, CLK1, CLK2, CLK3, CLK4, CLP1, CMSS1, CMTR1, CMTR2, CNBP, CNOT1, CNOT10, CNOT11, CNOT2, CNOT3, CNOT4, CNOT6, CNOT6L, CNOT7, CNOT8, CNOT9, CNP, CPEB1, CPEB2, CPEB3, CPEB4, CPSF1, CPSF2, CPSF3, CPSF4, CPSF4L, CPSF6, CPSF7, CRNKL1, CRYZ, CSDC2, CSDE1, CSTF1, CSTF2, CSTF2T, CSTF3, CTIF, CTU1, CTU2, CWC15, CWC22, CWC25, CWC27, CWF19L1, CWF19L2, DALRD3, DAP3, DARS1, DARS2, DAZ1, DAZ2, DAZ3, DAZ4, DAZAP1, DAZL, DBR1, DCAF13, DCP1A, DCP1B, DCP2, DCPS, DDX1, DDX10, DDX17, DDX18, DDX19A, DDX19B, DDX20, DDX21, DDX23, DDX24, DDX25, DDX27, DDX28, DDX31, DDX39A, DDX39B, DDX3X, DDX3Y, DDX4, DDX41, DDX42, DDX43, DDX46, DDX47, DDX49, DDX5, DDX50, DDX51, DDX52, DDX53, DDX54, DDX55, DDX56, DDX59, DDX6, DDX60, DDX60L, DEK, DENR, DGCR8, DHX15, DHX16, DHX29, DHX30, DHX32, DHX33, DHX34, DHX35, DHX36, DHX37, DHX38, DHX40, DHX57, DHX58, DHX8, DHX9, DICER1, DIMT1, DIS3, DIS3L, DIS3L2, DKC1, DNAAF2, DNAAF6, DNAJC17, DNAJC21, DND1, DNMT1, DNMT3B, DNTTIP2, DQX1, DRG1, DRG2, DROSHA, DUS1L, DUS2, DUS3L, DUS4L, DUSP11, DXO, DYNC1H1, DYNLL1, DZIP1, DZIP1L, DZIP3, EARS2, EBNA1BP2, EDC3, EDC4, EED, EEF1A1, EEF1A2, EEF1AKMT2, EEF1B2, EEF1D, EEF1E1, EEF1G, EEF2, EEF2K, EEFSEC, EFTUD2, EIF1, EIF1AD, EIF1AX, EIF1AY, EIF1B, EIF2A, EIF2AK1, EIF2AK2, EIF2AK3, EIF2AK4, EIF2B1, EIF2B2, EIF2B3, EIF2B4, EIF2B5, EIF2D, EIF2S1, EIF2S2, EIF2S3, EIF2S3B, EIF3A, EIF3B, EIF3C, EIF3CL, EIF3D, EIF3E, EIF3G, EIF3H, EIF3I, EIF3J, EIF3K, EIF3L, EIF3M, EIF4A1, EIF4A2, EIF4A3, EIF4B, EIF4E, EIF4E1B, EIF4E2, EIF4E3, EIF4ENIF1, EIF4G1, EIF4G2, EIF4G3, EIF4H, EIF5, EIF5A, EIF5A2, EIF5AL1, EIF5B, EIF6, ELAC1, ELAC2, ELAVL1, ELAVL2, ELAVL3, ELAVL4, EMG1, ENDOG, ENDOU, ENDOV, ENOX1, ENOX2, EPRS1, ERAL1, ERI1, ERI2, ERI3, ERN1, ERN2, ESF1, ESRP1, ESRP2, ESS2, ETF1, EWSR1, EXO1, EXOG, EXOSC1, EXOSC10, EXOSC2, EXOSC3, EXOSC4, EXOSC5, EXOSC6, EXOSC7, EXOSC8, EXOSC9, EZH2, FAM120A, FAM120B, FAM120C, FARS2, FARSA, FARSB, FASTK, FASTKD1, FASTKD2, FASTKD3, FASTKD4, FASTKD5, FAU, FBL, FBLL1, FBXO17, FCF1, FDXACB1, FIP1L1, FMR1, FRG1, FTO, FTSJ1, FTSJ3, FUBP1, FUBP3, FUS, FXR1, FXR2, FYTTD1, G3BP1, G3BP2, GAPDH, GAR1, GATB, GATC, GCFC2, GEMIN2, GEMIN4, GEMIN5, GEMIN6, GEMIN7, GEMIN8, GFM1, GFM2, GLE1, GNL1, GNL2, GNL3, GNL3L, GPATCH1, GPATCH4, GPATCH8, GPKOW, GRSF1, GRWD1, GSPT1, GSPT2, GTF2F1, GTF3A, GTPBP1, GTPBP10, GTPBP2, GTPBP3, GTPBP4, GUF1, HABP4, HARS1, HARS2, HBS1L, HDLBP, HEATR1, HELZ, HELZ2, HENMT1, HEXIM1, HEXIM2, HINT3, HNRNPA0, HNRNPA1, HNRNPA1L2, HNRNPA2B1, HNRNPA3, HNRNPAB, HNRNPC, HNRNPCL1, HNRNPD, HNRNPDL, HNRNPF, HNRNPH1, HNRNPH2, HNRNPH3, HNRNPK, HNRNPL, HNRNPLL, HNRNPM, HNRNPR, HNRNPU, HNRNPUL1, HNRNPUL2, HTATSF1, IARS1, IARS2, IFIH1, IFIT1, IFIT1B, IFIT2, IFIT3, IFIT5, IGF2BP1, IGF2BP2, IGF2BP3, IGHMBP2, ILF2, ILF3, IMP3, IMP4, INTS1, INTS10, INTS11, INTS12, INTS2, INTS3, INTS4, INTS5, INTS6, INTS6L, INTS7, INTS8, INTS9, IPO11, IPO13, IPO4, IPO5, IPO7, IPO8, IPO9, IREB2, ISG20, ISG20L2, ISY1, JAKMIP1, KARS1, KAT8, KGD4, KHDC1, KHDC1L, KHDRBS1, KHDRBS2, KHDRBS3, KHNYN, KHSRP, KIN, KPNB1, KRR1, L1TD1, LARP1, LARP1B, LARP4, LARP4B, LARP6, LARP7, LARS1, LARS2, LAS1L, LCMT2, LENG9, LIN28A, LIN28B, LONP1, LRPPRC, LRRC47, LRRFIP1, LRRFIP2, LSG1, LSM1, LSM10, LSM11, LSM12, LSM14A, LSM14B, LSM2, LSM3, LSM4, LSM5, LSM6, LSM7, LUC7L, LUC7L2, LUC7L3, LUZP4, MAEL, MAGOH, MAGOHB, MAK16, MARF1, MARS2, MATR3, MAZ, MBNL1, MBNL2, MBNL3, MCTS1, MECP2, MEPCE, METTL1, METTL14, METTL25B, METTL2A, METTL2B, METTL3, METTL5, MEX3A, MEX3B, MEX3C, MEX3D, MIF4GD, MKRN1, MKRN2, MKRN3, MOV10, MOV10L1, MPHOSPH10, MPHOSPH6, MRM1, MRM2, MRM3, MRPL1, MRPL10, MRPL11, MRPL12, MRPL13, MRPL14, MRPL15, MRPL16, MRPL17, MRPL18, MRPL19, MRPL2, MRPL20, MRPL21, MRPL22, MRPL23, MRPL24, MRPL27, MRPL28, MRPL3, MRPL30, MRPL32, MRPL33, MRPL34, MRPL35, MRPL36, MRPL37, MRPL38, MRPL39, MRPL4, MRPL40, MRPL41, MRPL42, MRPL43, MRPL44, MRPL45, MRPL46, MRPL47, MRPL48, MRPL49, MRPL50, MRPL51, MRPL52, MRPL53, MRPL54, MRPL55, MRPL57, MRPL58, MRPL9, MRPS10, MRPS11, MRPS12, MRPS14, MRPS15, MRPS16, MRPS17, MRPS18A, MRPS18B, MRPS18C, MRPS2, MRPS21, MRPS22, MRPS23, MRPS24, MRPS25, MRPS26, MRPS27, MRPS28, MRPS30, MRPS31, MRPS33, MRPS34, MRPS35, MRPS5, MRPS6, MRPS7, MRPS9, MRRF, MRTO4, MSI1, MSI2, MSL3, MTERF4, MTFMT, MTG1, MTHFSD, MTIF2, MTIF3, MTO1, MTPAP, MTREX, MTRF1, MTRF1L, MTRFR, MVP, MYEF2, N4BP1, NAA38, NAF1, NANOS1, NANOS2, NANOS3, NARS1, NARS2, NAT10, NCBP1, NCBP2, NCBP2L, NCBP3, NELFE, NFX1, NGDN, NHP2, NIFK, NIP7, NKRF, NMD3, NOA1, NOB1, NOC2L, NOC3L, NOC4L, NOCT, NOL10, NOL11, NOL12, NOL3, NOL6, NOL7, NOL8, NOL9, NOLC1, NOM1, NONO, NOP10, NOP14, NOP16, NOP2, NOP53, NOP56, NOP58, NOP9, NOVA1, NOVA2, NPM1, NPM2, NPM3, NR0B1, NSA2, NSRP1, NSUN2, NSUN3, NSUN4, NSUN5, NSUN6, NSUN7, NUCLEOLIN, NUDT16, NUDT16L1, NUDT21, NUFIP1, NUFIP2, NUP153, NUP42, NUTF2, NXF1, NXF2, NXF2B, NXF3, NXT1, NXT2, NYNRIN, OAS1, OAS2, OAS3, OASL, PA2G4, PABPC1, PABPC1L, PABPC1L2A, PABPC1L2B, PABPC3, PABPC4, PABPC4L, PABPC5, PABPN1, PABPN1L, PAIP1, PAIP2, PAIP2B, PAN2, PAN3, PAPOLA, PAPOLB, PAPOLG, PARK7, PARN, PARP1, PARP12, PARP4, PARS2, PATL1, PATL2, PCBP1, PCBP2, PCBP3, PCBP4, PCF11, PDCD11, PDCD4, PDCD7, PDE12, PEG10, PELO, PES1, PHAX, PHF5A, PHRF1, PIH1D1, PIH1D2, PIN4, PINX1, PIWIL1, PIWIL2, PIWIL3, PIWIL4, PLD6, PLRG1, PNLDC1, PNN, PNO1, PNPT1, PNRC2, POLDIP3, POLR1E, POLR1G, POLR2A, POLR2B, POLR2D, POLR2E, POLR2F, POLR2G, POLR2H, POLR2I, POLR2J, POLR2J2, POLR2J3, POLR2K, POLR2L, POLRMT, POP1, POP4, POP5, POP7, PPAN, PPARGC1A, PPARGC1B, PPIE, PPIH, PPIL3, PPIL4, PPP1R10, PPP1R8, PPRC1, PPWD1, PQBP1, PRDX1, PRIM1, PRKDC, PRKRA, PRORP, PRP4K, PRPF18, PRPF19, PRPF3, PRPF31, PRPF38A, PRPF38B, PRPF39, PRPF4, PRPF40A, PRPF40B, PRPF6, PRPF8, PRR3, PSIP1, PSMA1, PSMA6, PSPC1, PSTK, PTBP1, PTBP2, PTBP3, PTCD1, PTCD2, PTCD3, PTGES3, PTGES3L-AARSD1, PTRH1, PTRH2, PTRHD1, PUF60, PUM1, PUM2, PUM3, PURA, PURB, PURG, PUS1, PUS10, PUS3, PUS7, PUS7L, PUSL1, PWP2, PYM1, QKI, QRSL1, QTRT1, QTRT2, R3HCC1, R3HCC1L, R3HDM1, R3HDM2, RAE1, RALY, RALYL, RAMAC, RAN, RANBP17, RANBP2, RANBP6, RARS1, RARS2, RAVER1, RAVER2, RBBP6, RBFOX1, RBFOX2, RBFOX3, RBM10, RBM11, RBM12, RBM12B, RBM14, RBM15, RBM15B, RBM17, RBM18, RBM19, RBM20, RBM22, RBM23, RBM24, RBM25, RBM26, RBM27, RBM28, RBM3, RBM33, RBM34, RBM38, RBM39, RBM4, RBM41, RBM42, RBM43, RBM44, RBM45, RBM46, RBM47, RBM48, RBM4B, RBM5, RBM6, RBM7, RBM8A, RBMS1, RBMS2, RBMS3, RBMX, RBMX2, RBMXL1, RBMXL2, RBMXL3, RBMY1A1, RBMY1B, RBMY1D, RBMY1E, RBMY1F, RBMY1J, RBPMS, RBPMS2, RC3H1, RC3H2, RCL1, RDM1, REPIN1, REXO1, REXO2, REXO4, RIDA, RIGI, RIOK1, RIOK2, RIOK3, RNASE1, RNASE10, RNASE11, RNASE12, RNASE13, RNASE2, RNASE3, RNASE4, RNASE6, RNASE7, RNASE8, RNASE9, RNASEH1, RNASEH2A, RNASEH2B, RNASEH2C, RNASEK, RNASEL, RNASET2, RNF113A, RNF113B, RNF17, RNGTT, RNH1, RNMT, RNPC3, RNPS1, RO60, RP9, RPF1, RPF2, RPL10, RPL10A, RPL10L, RPL11, RPL12, RPL13, RPL13A, RPL14, RPL15, RPL17, RPL18, RPL18A, RPL19, RPL21, RPL22, RPL22L1, RPL23, RPL23A, RPL24, RPL26, RPL26L1, RPL27, RPL27A, RPL28, RPL29, RPL3, RPL30, RPL31, RPL32, RPL34, RPL35, RPL35A, RPL36, RPL36A, RPL36AL, RPL37, RPL37A, RPL38, RPL39, RPL39L, RPL3L, RPL4, RPL41, RPL5, RPL6, RPL7, RPL7A, RPL7L1, RPL8, RPL9, RPLP0, RPLP1, RPLP2, RPP14, RPP21, RPP25, RPP25L, RPP30, RPP38, RPP40, RPS10, RPS11, RPS12, RPS13, RPS14, RPS15, RPS15A, RPS16, RPS17, RPS18, RPS19, RPS19BP1, RPS2, RPS20, RPS21, RPS23, RPS24, RPS25, RPS26, RPS27, RPS27A, RPS27L, RPS28, RPS29, RPS3, RPS3A, RPS4X, RPS4Y1, RPS4Y2, RPS5, RPS6, RPS7, RPS8, RPS9, RPSA, RPUSD1, RPUSD2, RPUSD3, RPUSD4, RRBP1, RRP1, RRP12, RRP15, RRP1B, RRP36, RRP7A, RRP8, RRP9, RRS1, RSL1D1, RSL24D1, RSRC1, RTCA, RTCB, RTF1, RTL3, RUVBL1, RUVBL2, SAFB, SAFB2, SAMD4A, SAMD4B, SAMHD1, SAP18, SARNP, SARS2, SART1, SART3, SBDS, SCAF1, SCAF11, SCAF4, SCAF8, SECISBP2, SECISBP2L, SEPSECS, SERBP1, SETD1A, SETD1B, SETD7, SETX, SF1, SF3A1, SF3A2, SF3A3, SF3B1, SF3B2, SF3B3, SF3B4, SF3B5, SF3B6, SFPQ, SFSWAP, SHQ1, SIDT1, SIDT2, SKIC2, SKIC8, SLBP, SLC4A1AP, SLIRP, SLTM, SLU7, SMAD1, SMAD2, SMAD3, SMAD4, SMAD5, SMAD6, SMAD7, SMAD9, SMG1, SMG5, SMG6, SMG7, SMG8, SMG9, SMN1, SMN2, SMNDC1, SND1, SNIP1, SNRNP200, SNRNP25, SNRNP27, SNRNP35, SNRNP40, SNRNP48, SNRNP70, SNRPA, SNRPA1, SNRPB, SNRPB2, SNRPC, SNRPD1, SNRPD2, SNRPD3, SNRPE, SNRPF, SNRPG, SNRPN, SNU13, SNUPN, SNW1, SON, SPATS2, SPATS2L, SPEN, SPOUT1, SRA1, SRBD1, SREK1, SRFBP1, SRP14, SRP19, SRP54, SRP68, SRP72, SRP9, SRPK2, SRPRA, SRRM1, SRRM2, SRRM3, SRRM4, SRRT, SRSF1, SRSF10, SRSF11, SRSF12, SRSF2, SRSF3, SRSF4, SRSF5, SRSF6, SRSF7, SRSF8, SRSF9, SSB, SSU72, STAU1, STAU2, STN1, STRAP, STRBP, SUB1, SUGP1, SUGP2, SUPT4H1, SUPT5H, SUPT6H, SUPV3L1, SURF6, SUZ12, SWT1, SYF2, SYMPK, SYNCRIP, TAF15, TAF9, TARBP1, TARBP2, TARDBP, TARS1, TARS2, TARS3, TBL3, TCERG1, TCOF1, TDRD1, TDRD10, TDRD12, TDRD15, TDRD3, TDRD5, TDRD6, TDRD7, TDRD9, TDRKH, TEFM, TENT2, TENT4A, TENT4B, TENT5A, TEP1, TERT, TEX13A, TFAM, TFB1M, TFB2M, TFIP11, TGS1, THG1L, THOC1, THOC2, THOC3, THOC5, THOC6, THOC7, THRAP3, THUMPD1, THUMPD2, THUMPD3, TIA1, TIAL1, TIPARP, TLR3, TLR7, TLR8, TNPO1, TNPO2, TNPO3, TNRC6A, TNRC6B, TNRC6C, TOE1, TOP1, TOP3B, TPR, TRA2A, TRA2B, TRDMT1, TRIM21, TRIM25, TRIM56, TRIM71, TRIT1, TRMT1, TRMT10A, TRMT10B, TRMT10C, TRMT11, TRMT112, TRMT13, TRMT1L, TRMT2A, TRMT2B, TRMT44, TRMT5, TRMT6, TRMT61A, TRMT61B, TRMU, TRNAU1AP, TRNT1, TRPT1, TRUB1, TRUB2, TSEN15, TSEN2, TSEN34, TSEN54, TSFM, TSLIG3A, TSLIG3B, TSLIG3C, TSN, TSNAX, TSR1, TSR2, TSR3, TST, TTF2, TUFM, TUT1, TUT4, TUT7, TXNL4A, TXNL4B, TYW1, TYW2, TYW3, TYW5, U2AF1, U2AF1L4, U2AF2, U2SURP, UBA1, UBA52, UBAP2, UBAP2L, UBTF, UHMK1, UNK, UNKL, UPF1, UPF2, UPF3A, UPF3B, URB1, URB2, URM1, USB1, USP10, USP39, UTP11, UTP14A, UTP14C, UTP15, UTP18, UTP20, UTP23, UTP3, UTP6, VARS1, VARS2, WARS1, WARS2, WBP4, WDR12, WDR3, WDR36, WDR4, WDR43, WDR46, WDR5, WDR83, WRAP53, XAB2, XPO1, XPO4, XPO5, XPO6, XPO7, XPOT, XRCC6, XRN1, XRN2, YARS1, YARS2, YBX1, YBX2, YBX3, YRDC, YTHDC1, YTHDC2, YTHDF1, YTHDF2, YTHDF3, ZC3H10, ZC3H11A, ZC3H12A, ZC3H12B, ZC3H12C, ZC3H12D, ZC3H13, ZC3H14, ZC3H15, ZC3H18, ZC3H3, ZC3H4, ZC3H6, ZC3H7A, ZC3H7B, ZC3H8, ZC3HAV1, ZC3HAV1L, ZC3HC1, ZCCHC13, ZCCHC14, ZCCHC17, ZCCHC2, ZCCHC24, ZCCHC3, ZCCHC7, ZCCHC8, ZCCHC9, ZCRB1, ZFC3H1, ZFP36, ZFP36L1, ZFP36L2, ZFR, ZFR2, ZGPAT, ZMAT2, ZMAT3, ZMAT5, ZNF106, ZNF239, ZNF326, ZNF346, ZNF385A, ZNF473, ZNF579, ZNF598, ZNF622, ZNF638, ZNF768, ZNFX1, ZNHIT6, ZRANB2, ZRSR2
Column: 41065_2025_440_MOESM3_ESM.xlsx-Table_S1-Table_S1_RBP_genes_used_for_candidate_genes_screening

Genes (179): ABCE1, ACIN1, AGO3, APEX1, AQR, BARD1, BAZ2B, CAPRIN1, CARHSP1, CCAR1, CCDC59, CCNT2, CDC40, CDC5L, CLK1, CLK4, CMSS1, CPEB2, CPSF3, CSTF3, CWC27, DCP1B, DDX10, DDX18, DHX33, DHX36, DHX40, DHX9, DICER1, DROSHA, EEF1A1, EIF2AK2, EIF2AK4, EIF3D, EIF3E, EIF3H, EIF3M, EIF4A1, EIF4E3, ESF1, EXOSC10, EXOSC4, EZH2, FAM120C, GNL2, GNL3, HEATR1, HNRNPA1, HNRNPU, INTS3, INTS7, IPO4, IPO5, IREB2, KPNB1, LARS1, LUC7L, LUC7L3, MAGOHB, MAK16, MATR3, METTL3, MRPL17, MRPL42, MYEF2, NAF1, NAT10, NCBP2, NIFK, NIP7, NOB1, NOC3L, NOL8, NONO, NOP58, NR0B1, NSA2, NSRP1, NUDT16, NYNRIN, OAS3, PAIP2B, PAPOLA, POLR2K, PPARGC1A, PPIL3, PPWD1, PRKDC, PRP4K, PRPF38B, PRPF40A, PSIP1, PTBP2, PTRH2, PUM3, QTRT1, RAVER2, RBBP6, RBFOX2, RBM11, RBM25, RBM27, RBM39, RC3H2, RIOK1, RNPC3, RO60, RPF2, RPL11, RPL12, RPL17, RPL18, RPL18A, RPL24, RPL3, RPL35A, RPL36, RPL5, RPL8, RPP40, RPS17, RPS19, RPS21, RPS28, RPS3, RPS7, RPS8, RPSA, RSRC1, RUVBL1, SECISBP2L, SETX, SFPQ, SMAD9, SNRPB2, SNRPE, SNRPG, SON, SPATS2, SREK1, SRP72, SRSF10, SRSF11, SRSF6, SRSF7, SSB, SUZ12, TCERG1, TGS1, THOC1, THOC2, TIA1, TNPO2, TOP1, TPR, TRMT13, TRMT5, TRMT6, TTF2, TUT7, U2SURP, UTP14A, UTP23, VARS2, WDR12, WDR3, WDR36, XPO1, XPO5, XPOT, XRN2, ZC3H13, ZC3H14, ZC3H15, ZFC3H1, ZNF326, ZNF638, ZNHIT6, ZRANB2
Column: 41065_2025_440_MOESM4_ESM.xlsx-Table_S2-Table_S2_179_candidate_genes

Paper: PMC12076867
